Paper: PMC9121574
Source: Rummagene, which extracts columns of genes from supplementary tables. Genes are given as human symbols even where the study used another organism, and not in the table's order.

Column: 12864_2022_8600_MOESM2_ESM.xlsx-S1_ACMG56_genes-Gene; 12864_2022_8600_MOESM2_ESM.xlsx-S6_psych_phewas_ACMG56-gene
Caption: consortium that includes real-world phenome-wide medical data and deep sequencing of the ACMG-56 genes (v**1**)  Additional file 2: Table S1. A list of 56 genes and the associated medical conditions recommended by ACMG for return of results. Table S2. The full list of the extracted PheCodes and the corresponding prevalences among the 15,181 individuals analyzed in the study. Table S3. The 37 PheCodes of psychiatric disorders with at least 75 cases selected for burden analysis. Table S4. Pairwise phenotypic correlations between the 37 psychiatric phenotypes. Table S5. Pairwise phenotypic correlations between the 37 psychiatric phenotypes and all 966 phenotypes with at least 75 cases. Table S6. PheWAS results of rare variation and psychiatric disorders: ACMG-56 genes. Table S7. PheWAS results of rare variation and psychiatric disorders: CACNA1C. Table S8. PheWAS results of rare variation and psychiatric disorders: TCF4. Table S9. PheWAS of rare variation and psychiatric disorders: interaction with age. Table S10. PheWAS of rare variation and psychiatric disorders: interaction with sex. Table S11. PheWAS of rare variation and psychiatric disorders: combining variation across 58 genes by functional annotation. Table S12. Gene Ontology analysis of the 58 genes: biological process. Table S13. Gene Ontology analysis of the 58 genes: cellular component. Table S14. Gene Ontology analysis of the 58 genes: molecular function. Table S15. PheWAS of rare variation and psychiatric disorders: 34 genes from the top GO term of biological process. Table S16. PheWAS of rare variation and psychiatric disorders: 16 genes from the top GO term of cellular component. Table S17. PheWAS of rare variation and psychiatric disorders: 25 genes from the top GO term of molecular function. Table S18. Phenotypic comparison between eMERGE and UKB-GeneBass. Table S19. PheWAS results of rare variation and psychiatric disorders in UKB-GeneBass. Table S20. Suggested gene associations in eMERGE (Table 1) vs. in UKB-GeneBass
Genes (56): KCNQ1, MYH11, TMEM43, TNNI3, PRKAG2, DSC2, MEN1, RYR2, SDHC, APC, MYH7, MSH2, DSG2, RB1, SCN5A, TSC1, ACTC1, CACNA1S, TGFBR2, RYR1, KCNH2, WT1, BRCA2, TNNT2, MLH1, BRCA1, PMS2, PCSK9, TGFBR1, RET, MUTYH, LDLR, NF2, DSP, TSC2, VHL, MYBPC3, MYL2, COL3A1, TP53, SDHD, SDHAF2, PTEN, MYLK, PKP2, SMAD3, MYL3, SDHB, MSH6, FBN1, LMNA, TPM1, STK11, GLA, APOB, ACTA2

Column: 12864_2022_8600_MOESM2_ESM.xlsx-S9_psych_phewas_age_intr-gene; 12864_2022_8600_MOESM2_ESM.xlsx-S10_psych_phewas_sex_intr-gene
Genes (58): DSC2, MYL3, SDHD, MUTYH, PCSK9, RYR1, RB1, MYL2, SDHC, BRCA1, APOB, NF2, MYLK, WT1, SDHB, MYH11, SMAD3, CACNA1S, KCNH2, MYH7, TP53, FBN1, ACTC1, SDHAF2, STK11, LMNA, PRKAG2, MYBPC3, TGFBR1, DSG2, MSH6, TMEM43, PMS2, BRCA2, VHL, RET, DSP, RYR2, GLA, TGFBR2, LDLR, TNNI3, TNNT2, SCN5A, KCNQ1, TCF4, MEN1, APC, CACNA1C, COL3A1, TPM1, ACTA2, TSC2, TSC1, PTEN, MLH1, PKP2, MSH2

Column: 12864_2022_8600_MOESM2_ESM.xlsx-S12_GO_analysis_bio_process-Unnamed_10
Genes (34): SMAD3, FBN1, ACTA2, MYH7, STK11, CACNA1C, ACTC1, MYLK, PKP2, TNNT2, COL3A1, DSP, MYL3, RYR1, TP53, SCN5A, APOB, TNNI3, TSC1, DSG2, LMNA, TPM1, TGFBR1, TSC2, PTEN, LDLR, MYBPC3, MYH11, TGFBR2, RYR2, RB1, WT1, KCNQ1, MYL2

Column: 12864_2022_8600_MOESM2_ESM.xlsx-S13_GO_analysis_cellular_comp-Unnamed_10
Genes (16): MYL2, CACNA1C, TNNT2, SCN5A, CACNA1S, MYL3, MYH7, MYBPC3, ACTC1, RYR1, TPM1, RYR2, ACTA2, TNNI3, MYH11, STK11

Column: 12864_2022_8600_MOESM2_ESM.xlsx-S14_GO_analysis_molecular_func-Unnamed_10
Genes (25): TGFBR1, FBN1, MSH2, TP53, DSP, APC, TSC1, TNNI3, PKP2, TGFBR2, SMAD3, NF2, MLH1, STK11, LDLR, MYH11, PTEN, TPM1, COL3A1, TNNT2, PMS2, MSH6, MUTYH, MYH7, PCSK9

Column: 12864_2022_8600_MOESM2_ESM.xlsx-S19_psych_phewas_GeneBass-Gene
Genes (56): ACTC1, TCF4, SMAD3, MYL2, PRKAG2, MLH1, MYBPC3, DSC2, PTEN, ACTA2, TGFBR1, MSH6, RYR1, TSC2, BRCA1, FBN1, RET, PCSK9, APC, TMEM43, NF2, PKP2, TPM1, LMNA, SDHD, TNNI3, MYH11, STK11, MYL3, LDLR, SDHB, APOB, KCNH2, CACNA1C, DSP, TP53, TGFBR2, MUTYH, BRCA2, SDHAF2, VHL, SCN5A, MYH7, TNNT2, RB1, DSG2, MSH2, KCNQ1, MYLK, RYR2, TSC1, PMS2, CACNA1S, MEN1, SDHC, COL3A1

Column: 12864_2022_8600_MOESM2_ESM.xlsx-S20_table_1_in_GeneBass-Unnamed_10; 12864_2022_8600_MOESM2_ESM.xlsx-S20_table_1_in_GeneBass-Unnamed_21; 12864_2022_Article_8600.nxml--Gene
Genes (9): KCNQ1, APOB, CACNA1S, TNNI3, PTEN, LDLR, DSC2, PKP2, SDHC
